Paper: PMC9462662
Gene lists read by software from the paper's tables and supplementary files (Rummagene). Names were converted to human gene symbols, whatever the organism studied; row order is not kept.

Column: fnmol-15-947191.nxml--Gene
Caption: mito-QC pathways, including direct associations with mitochondria and connections with the downstream endolysosomal compartment (**Table 1**)  Mitochondrial and endolysosomal associated genes linked to Parkinson’s diseaseASAH1ATP13A2ATP6V0A1CHCHD2COQ7CTSBCTSDPARK7FBXO7GALCGBALRRK2PRKNPINK1RAB7L1SCARB2SMPD1TMEM175VPS35
Genes (19): GALC PRKN GBA1 COQ7 SCARB2 ATP6V0A1 VPS35 ATP13A2 ASAH1 PARK7 PINK1 RAB29 TMEM175 LRRK2 SMPD1 FBXO7 CTSD CHCHD2 CTSB
